Paper: PMC8780294
Source: Rummagene, which extracts columns of genes from supplementary tables. Genes are given as human symbols even where the study used another organism, and not in the table's order.

Column: 12711_2022_696_MOESM3_ESM.xlsx-Table_S7-Genes_Overlap
Caption: corresponds to the proper number of principal components that capture the population structure well [**3**]  Additional file 3: Table S7. List of outlier markers identified using PCAdapt. Table S11. Comparative single-breed FST analysis (M1 = Method 1). The genome windows at the extreme lower end of the distributions (99.0th percentile) are presented. Table S12. Comparative single-breed FST analysis (M2 = Method 2). The genome windows at the extreme lower end of the distributions (99.0th percentile) are presented. Table S13. Genome regions identified in the single-breed FST analyses (99.8th percentile). Table S15. List of the markers at the extreme lower end of the distributions (99.95th percentile) identified with the FST single-marker-based analysis for the single-breed approach using Method 1 (M1). SNPs are reported in decreasing order of FST value. Table S16. List of the markers at the extreme lower end of the distributions (99.95th percentile) identified with the FST single-marker-based analysis for the single-breed approach using Method 2 (M2). SNPs are reported in decreasing order of FST value. Table S19. Comparative FST analysis for groups of breeds as defined in Additional file 1: Table S2. The genome windows at the extreme lower end of the distributions (99.0th percentile) are presented. Table S21. List of the markers at the extreme lower end of the distributions (99.95th percentile) identified with the FST single-marker-based analysis using the approach that includes groups of breeds. SNPs are reported in decreasing order of FST value. SNPs are reported in decreasing order of FST value. Table S22. Genotype information for SNPs within the KIT gene region. Table S23. Observed heterozygosity of SNPs within the KIT gene region. Table S24. Genotype information for SNPs within the HMGA2 gene region. Table S25. Observed heterozygosity of SNPs within the HMGA2 gene region
Genes (49): FHL5, NOP58, PARD3, RUNX1, KIF13A, DEF8, LDLRAD4, FAT3, PRELID3A, HAO2, PACS1, SPIRE1, PLXNC1, HS3ST4, GRM5, RCAN2, MACROD2, ENDOD1, NCAPG, NAA30, CNTN3, PARD3B, AUTS2, PLA2G7, MGAT4C, CD8B, PLCB4, EDNRB, AFG3L2, RGS7, FAM184B, PPFIBP2, TYR, PSMG2, CCDC39, PTER, KCNMB4, CSMD2, DCLK2, SHQ1, ESRRG, MIB1, HSDL1, CDH13, MC5R, VTI1A, EBF1, NPNT, PTPN2

Column: 12711_2022_696_MOESM3_ESM.xlsx-Table_S15-Genes_Overlap
Genes (420): HS3ST4, CEP112, ITCH, CALM3, ERCC8, GRIK1, TBXAS1, CENPC, HSPA12A, CAB39, RBM23, COL21A1, LMO7, TENM4, EDNRB, GPATCH8, ZNF512, BSDC1, SH3GL3, TMEM50B, HIVEP1, SPRED1, MRPL33, CADM2, MRC1, SORT1, KCND2, DVL3, FAM135B, NCOA7, RETREG1, GATAD2B, WWOX, SLC16A2, MSI2, NELL2, CCNY, GRAMD1B, IQSEC1, ATXN1, RNF31, RIMKLA, PNPLA6, ZNF746, ZNF540, DAP3, DOCK4, EEF1E1, SLC25A16, CACNA1B, CLN5, CLCN1, C2, EPS15, PPP3CA, CD8B, PRICKLE2, ANKFN1, DARS1, PRMT9, TMEM117, CFAP61, METTL16, MACC1, BMPR1B, P2RX7, TAC1, EEFSEC, PSMG2, GNAL, AUTS2, NEK9, NAALADL2, GAL3ST1, PLCB1, IL17RD, NR3C2, F11, CREB3L2, ADNP2, DEF8, SNX10, EDNRA, TSPAN2, SHISA6, RAB4A, SPIRE1, RMND5A, IL15, GLIS1, ITSN1, TBC1D4, MKLN1, ST3GAL5, FSD1L, PCSK6, ANKRD44, NDUFAF2, ZNF292, SMC2, RASGRP1, FAT3, RALY, NCAPG2, KIAA0753, FGF13, TRIM77, ASTN1, FLI1, AAGAB, RUVBL1, CCHCR1, PDZD2, FAM151B, SAMD4A, KANSL3, ME2, RSPH3, ARID2, ARL5B, TNKS2, MC5R, NOX4, PAPSS1, FBXL17, CTSH, STRN3, PCDH9, SLC6A6, SLC16A12, ASH1L, PRELID3A, MYRFL, MSH3, HERPUD2, VRK3, ATP8B1, FRMD3, FAM185A, SHQ1, CCDC121, LRRFIP1, ATP9B, COBL, NCAPG, FMO4, PHGDH, DNA2, MAP3K9, CSMD2, ELOVL4, S100A8, GLRX2, GARRE1, GSAP, COX4I1, INTS6, BTAF1, CLASP2, POLK, ADAMTS3, MDGA2, SYNJ2BP, SLC43A1, ETAA1, TMEM161B, LAMP3, ANO2, TMPRSS11F, RUNX1, LRRTM4, KLKB1, NCOA6, ZER1, CNNM2, RCAN2, PARP1, FGF12, WIPF3, PACS1, ANKDD1B, BRAF, CDSN, CEP128, ZFP64, PARD3B, ABI3BP, AFG2A, AKIP1, GPC5, MYOZ2, CFB, TBK1, SFTPB, KRCC1, PRKCE, MFHAS1, ADK, FAM178B, LAMA2, SLC27A3, FGF2, MCTP1, RFX7, ALDH1B1, SLC38A4, FREM3, TAGAP, ACBD6, AGBL4, IER3IP1, ASIP, ACTR1B, CHST10, ROR1, RSPO3, KDM7A, PTPN2, DENND5B, SLC10A7, CRAMP1, PARD3, EBF1, ANTXR2, FAM184B, AOAH, BCL2L11, COCH, CUBN, TMED10, CHMP3, ZNF704, DYNLL2, TRIM66, FBXW11, EYS, NRG3, RLIM, BFSP2, KPRP, ABCC5, FGFR2, GFRA1, PSRC1, KAT6B, MOCOS, NAPG, RBKS, BACH1, DAXX, PTER, RBBP8, EMP1, CCDC39, MACROD2, IMMP2L, G3BP1, NCAM2, ARHGAP24, TMEM184C, GPN1, DNAH9, CDH13, THEM4, MCM6, SYNPO2, KCNK2, PAPPA2, STOM, KIF21A, S100A9, SYNC, SLC25A33, ELAC1, PCP2, ZFHX2, RPAP3, NMNAT1, SUN5, FOXP2, SRGAP2, HMCN1, ADAMTSL3, IFT81, RBFOX1, FNDC4, GABRG3, ADAM23, ABTB3, PLXNA4, PTPRC, DNMT3B, NAA20, ZDHHC15, CHRNA2, KCNJ6, PCSK1, ATP2B4, FRMD4B, KANSL1, SUSD4, USP53, GRID1, DNAJC24, DENND10, SCFD2, PCSK2, TBCK, RAB38, NXN, GSG1L, RALYL, RFTN2, CAV2, JAZF1, ANLN, PLA2G7, PLXDC2, CCSER1, IFNGR2, LPP, KDM1A, CNTN3, MSRA, EPHA7, PIGU, ACAA2, WDFY3, RAD23B, NUP98, SCEL, BLOC1S5, ZBTB20, SLC25A42, OSBPL9, GNS, AHCY, PFKFB3, NMS, ASB8, LDLRAD4, KCNIP3, HAUS4, SFXN4, PLA2G4A, LSAMP, ATP11C, ENOX1, SENP1, SYT11, CDON, HS2ST1, VPS8, ARHGEF10L, NCAM1, ITGA1, EEPD1, PLCB4, FHIT, MCF2L2, STK10, ISM1, CLIC5, TSSK3, IL4R, TSC22D2, YIF1B, KCNT2, KIF13A, AS3MT, EIF3A, NDUFAF6, SULT1E1, ANO4, KRT4, NFIA, GRM5, SCAF11, PDIA4, MELK, MYPN, PLCH1, RAP1GAP2, SMG6, TTC29, GAB1, SCMH1, ELOVL7, PRKG1, PDZD8, CCDC146, ITPR1, SUPT7L, SLC8A3, GRIP2, PTK2B, NUP210L, EMB, FAM13C, POC5, NRXN3, ETS1, CADM1, PHF20, LDB2, HSDL1, HHAT, UBE4B, STK33, AATF, PLXNC1, WDR49, LRP6, AFF1, AFG3L2, ERC2, NCKAP5, GRM7, RGS7, HSPE1

Column: 12711_2022_696_MOESM3_ESM.xlsx-Table_S16-Genes_Overlap
Genes (462): SCMH1, NSRP1, CPLX2, CADM2, CD80, ZNF512, DNA2, TBC1D4, LDB2, LAMP3, COPS7B, GARRE1, CST7, ASIP, FER1L6, TCP11, PTPRN2, DNAH6, PHACTR3, GRIK1, TAFA2, EPHA7, PACS1, RELN, RNF146, TPRG1, CCSER1, TOX, KIF21A, ESRRG, GSK3B, ACVRL1, HK1, PDE6D, MCF2L2, TMEM201, NELL2, FSD1L, ANO6, FNDC4, EHD4, MSRA, EIF3A, RGS7, WWOX, PALLD, METTL22, ARID2, YAF2, PLCH1, CHSY1, ACSS3, SACK1B, FBXL17, UBE2D3, WDR49, LCP1, GNAL, CCDC121, SLC30A10, PARD3, RBM33, PRELID3A, FOXP1, FAM135B, SFXN4, SUPT7L, SLC25A42, NCOA6, LSAMP, ACSS2, DCTN2, LDLRAD4, DNAAF11, ATP11C, GABRR2, ETV6, CFAP61, SUN5, GABRG3, SLC10A7, DNMT3B, RUBCNL, TENM3, BTAF1, MACC1, COBL, RASGRP1, CBFA2T2, CUL9, ACBD6, FAM184B, VPS8, ETS1, CDH6, PDZD2, MELK, SLC16A2, RNF24, CRAMP1, CDSN, LATS2, SCFD2, MYPN, FMO4, HS3ST4, ATP10B, OSTF1, INTU, TMEM169, ATP9B, DLG4, EEF1E1, MYBPHL, PLPPR4, MTA3, LYRM1, ANKS1A, ACSS1, PLCB1, DAPK1, ATXN1, GRM7, PDE7B, PBX1, ELOVL7, CHTOP, PFKM, TIAM1, TAC1, ARHGEF10L, DEF8, SLC4A5, ATE1, KITLG, DYNC1I1, AGBL4, LGR5, CNNM2, PIGU, CACNA1B, FRAS1, RBBP8, GRIN2A, KDM7A, HS3ST5, LAMA2, PPP3CC, BRAF, OTUD7A, GSAP, SYNC, TET3, UNC5C, VMP1, CACNA1D, LYPD1, G3BP1, COP1, SLC1A2, GPATCH2L, RNPEP, SORT1, EDNRA, HNRNPH3, TMCO1, ITPR1, NCKAP5, JAZF1, KDM1A, NMNAT1, ATRNL1, FREM3, AUTS2, CDH13, GRIP2, UBASH3B, CCDC152, GRAMD1B, KIF13A, RSPH3, ZBTB20, IER3IP1, CHSY3, KANSL1, ENOX1, STK39, GJB6, ASB8, GOLPH3L, MARK1, FGF13, SPIRE1, SCAPER, CUBN, RAP1GAP2, YBX3, DENND5B, KATNAL1, ANKFN1, CCDC39, PANK2, DGKB, SHQ1, PISD, MAPK4, GRM5, RAB4A, RAD51B, FRMD4B, NEMF, IGF2BP2, SPTBN1, SLC35F1, GLRX2, MTUS2, SH3BGRL2, PLA2G7, TET1, HORMAD1, SCAF11, SLC8A3, FGF14, NRXN3, NMRK1, MYH6, GLIPR2, RAD54L2, PLCB4, ABI3BP, VWA8, NEDD4L, RPAP3, MCM6, TMEM150C, MSH3, RALYL, CRYL1, KCNH7, RETREG1, POM121, GPN1, CAB39, TRPM6, PIEZO2, CACNA2D3, DVL3, SYT11, RFX7, NAALADL2, SMG6, ABTB3, PHF20, TNIK, SPRED1, ST3GAL5, CYYR1, CCNY, KIDINS220, KCNJ6, AS3MT, TSPAN2, PCP2, CHMP3, PRKCE, ISM1, PRCP, SULT1E1, GRID2, NCAM2, DCC, NCAPG, BLOC1S5, BABAM2, GALNT17, RCAN2, TAFA1, AFF1, UBE4B, LRRTM4, LPP, SNX13, RUFY2, PID1, PSMG2, SLC25A16, PTER, S100A8, ITCH, MSI2, HBP1, SFTPB, HSPE1, JMY, BCAS3, DLG2, SUCLG2, NUAK1, MEDAG, ERC2, TMPRSS11F, LMO7, CA10, SENP1, ANKRD44, ZFYVE26, DOCK3, CADM1, AFG3L2, SLC28A3, ASTN1, CTSS, ARHGAP9, HHAT, MKLN1, DNER, UST, SYNJ2BP, MYO1D, MTCL1, NFE2L3, EDNRB, DNAJC24, SLC43A1, FRMD3, MRPL33, PCSK6, VPS26A, SLC38A2, TBCK, IFT140, RAB38, RNF31, FKTN, ZNF469, ADAM23, ELOVL4, PCDH9, COL1A2, NMS, MACROD2, TRPM1, ADAMTS3, MRC1, POLR3E, FLI1, MCTP2, MRE11, WDFY3, CCDC181, ERAP1, KRCC1, COL9A1, SNX10, NAPG, PNPLA6, SEC22A, LAMB1, PARD3B, LNPEP, ADAMTSL3, SCEL, GFRA1, ADK, DYNLRB1, CCDC146, PATJ, ATXN7L2, CHST10, GAL3ST1, FAM185A, RIMKLA, RFTN2, GATAD2B, EPB41L1, RALY, PYGM, IFT81, SFI1, LGR4, MBD6, HOMER1, ROR1, KIAA0825, SAMD4A, RBKS, ACTR1B, FOXP2, FGF12, SUSD4, CDK13, PCSK2, S100A9, COX4I1, STK10, RMND5A, PLA2G4A, BCL2L11, PTPRG, GLIS1, SREK1IP1, TTC29, KIF5A, P2RX7, ATP9A, R3HDM2, SYPL2, PHC2, ERCC8, FMN1, PLXNA4, CNTN3, PTPN2, FGFR2, HMCN1, FAM171A1, KCNK2, KALRN, FAT3, ADAMTS9, ME2, CERS6, SLC38A4, OXR1, TMEM184C, PAIP1, GNA14, DNAH9, DPT, FGF2, GLI3, ZFHX2, MPP7, APMAP, PCSK1, PLXNC1, NR3C2, NAA20, ABCC5, NUCLEOLIN, CTSH, PSRC1, MAP3K9, MAMDC2, SMC2, FBXO36, DENND10, ADTRP, FBXW11, DPH6, SLC25A33, CENPC, FNDC3B, BACH1, CEP128, SLC44A1, PPP3CA, CHMP4B, NTAQ1, SUPV3L1, EYS, NRDC

Column: 12711_2022_696_MOESM3_ESM.xlsx-Table_S21-Genes_Overlap
Genes (149): AGBL4, MAML2, CCDC121, PLA2G7, ACAA2, FHIT, ZBTB20, PSMG2, VPS52, HCN1, ATP10B, RCAN2, BANK1, TSPAN2, PTPN2, NLRP10, MAPRE2, COL9A1, EDNRA, AUTS2, CSDE1, PLXNA4, MFHAS1, C2, PRMT9, SLC28A3, NCAPG2, CCHCR1, MTA3, RETREG1, HOMER1, FNDC4, ITGA1, ROR1, KIF13A, ULK4, OXR1, AKIP1, ZSCAN30, NRAP, ZNF24, RASGRP2, SLC36A4, ALKBH6, PAMR1, KCNQ4, CCDC39, PCSK1, EXOC4, TAFA2, TMEM184C, PARD3B, MACROD2, HSDL1, NCAPG, FAM184B, COP1, MSRA, KCNC1, RAB38, SPIRE1, JAZF1, LDLRAD4, DGKI, TM2D1, TAF1B, MUCL3, ATP9B, GNAO1, LAMA2, CDSN, HSPA12A, RCAN1, LDB2, COL21A1, EPS15, HBP1, TRIM66, NCOA7, MRPL33, GPN1, OSGIN1, TMEM150C, PRELID3A, ARMC1, SUPT7L, GRID1, RBKS, PAPPA2, KLF12, KCNE1, AGMO, HS3ST5, SLC10A7, NTN1, DENND5B, ACBD3, IL17RD, CCSER1, IPO8, GABRB2, TBCK, MRE11, STK33, NFIA, INTS9, OSBPL9, SLC16A2, ZDHHC15, KIF13B, HIPK3, NUP98, ATXN1, MIER2, ELAC1, RLIM, AMPD1, HMBOX1, GRM5, PPFIBP2, RUNX1, TMEM135, S100A8, FMC1, FAT3, MC5R, ZNF512, ZNF292, NRG3, NR3C2, KCNJ6, BABAM2, HPCAL1, ABCC3, RNF144B, ELOVL4, SCMH1, TTC29, WIPI1, CEP128, KIAA1549L, PHACTR1, ADNP2, AFG3L2, FRMD3, DENND5A, CCNJL, DNAJC24, KPRP

Column: 12711_2022_696_MOESM1_ESM.doc-8-Gene
Caption: FST was computed in 350-kb sliding genomic windows, with a step size of **1**  Additional file 1: Table S1. Statistics for the window selection analysis. Table S2. Groups of breeds that were compared in this study. Table S3. Estimates of effective population size (Ne) over time (from 13 to 142 generations ago). Table S4. Single-SNP-based FST distances between pairs of rabbit populations. Table S5. Window-based FST distances between pairs of rabbit populations. Table S6. The most relevant results obtained from the PCAdapt analysis that overlap with those of the FST analyses. Table S8. Pearson’s correlations for genome windows FST values obtained from Method 1 and Method 2 (P-value < 2E−16). The reported values are the means of the correlations of the SNPs across all the chromosomes and all the genome windows. Table S9. Statistics on the single-breed window-based FST analyses (Method 1 and Method 2). Table S10. Statistics on the identified genome regions from the single-breed window-based FST analyses. Table S14. List of relevant genes identified with the FST single-marker-based analysis in the single-breed approach based on the two methods also applied in the window-based analyses (Method 1 and Method 2). FST values of the markers at the extreme lower end of the distributions (99.95th percentile) and mapped to genes of interest are presented. Table S17. Genome regions including candidate genes and the total number of genes included in the genome windows identified with the window-based single-breed FST analysis. This table is complementary to Table 3. Table S18. Statistics for the window-based FST analyses in the approach based on groups of breeds. Table S20. List of relevant genes identified with the FST single-marker-based analysis in the approach based on groups of breeds. FST values of the markers at the extreme lower end of the distributions (99.95th percentile) and mapped to genes of interest are presented. Table S26. Gene enrichment analysis. Gene sets (99.0th percentile) related to the group-based FST analyses were tested for over-represented biological features
Genes (11): EDNRA, ZBTB7B, OCA2, LIPH, ASIP, ARHGEF2, TYR, DCST1, EDNRB, GRK5, MEX3A

Column: 12711_2022_696_MOESM1_ESM.doc-9-Gene
Genes (16): EDNRA, COL11A1, COL2A1, OCA2, GRK5, MITF, ASIP, ARHGEF2, TYR, MEX3A, ZBTB7B, EDNRB, LIPH, MC1R, GATAD2B, DCST1

Column: 12711_2022_696_MOESM1_ESM.doc-11-Gene
Genes (10): NTRK2, MSRA, TYR, MRPL33, HMGA2, CDH13, FRMD3, PTPN2, ADNP2, CCSER1
